Paper: PMC11303786
Gene lists read by software from the paper's tables and supplementary files (Rummagene). Names were converted to human gene symbols, whatever the organism studied; row order is not kept.

Column: 41467_2024_51027_MOESM4_ESM.xlsx-Sheet1-Suppl_Data_1_Sequences_of_sgRNAs_used_in_this_study
Genes (39): ATXN2L, CELF1, CNN3, CRKL, CTTN, DNAJC10, DSP, FAM120B, G3BP1, GTF2I, HNRNPK, HSPA1A, HSPA8, HSPA9, KHSRP, KPNA3, LARP1, LARP1B, LARP4, LARP4B, LARP6, LARP7, LSM14A, MEPCE, NCBP3, NPM1, PCBP2, R3HCC1, RNMT, RPA1, RPA2, S100A9, SRRT, SRSF1, TFG, TNRC6B, TRIM28, VWA8, YTHDF1

Column: 41467_2024_51027_MOESM7_ESM.xlsx-Sheet1-Suppl_Data_4_ENSEMBL_transcript_IDs_for_5_UTRs_used_for_luciferase_reporters
Genes (18): ADM, BCL2L12, CCDC85B, CDKN1B, CDKN2B, CEBPB, FOSL1, HBB, HNRNPA0, ID1, IER3, MAFK, PHLDA1, POLD4, PPP1R10, RPP25, SLC2A1, TPRA1

Column: 41467_2024_51027_MOESM10_ESM.xlsx-Sheet1-Suppl_Data_7_Effect_of_knocking_out_cap-binding_proteins_on_inducibility_of_the_RPP25_reporter_upon_4E-BP1-4A_expression
Genes (38): ATXN2L, CELF1, CNN3, CRKL, CTTN, DNAJC10, DSP, FAM120B, G3BP1, GTF2I, HNRNPK, HSPA1A, HSPA8, HSPA9, KHSRP, KPNA3, LARP1, LARP1B, LARP4, LARP4B, LARP6, LARP7, LSM14A, MEPCE, NPM1, PCBP2, R3HCC1, RNMT, RPA1, RPA2, S100A9, SRRT, SRSF1, TFG, TNRC6B, TRIM28, VWA8, YTHDF1
